Source: Rummagene, which extracts columns of genes from supplementary tables. Genes are given as human symbols even where the study used another organism, and not in the table's order.

Genes (5): CD34 PTPRC CD14 NT5E THY1
Column: 4670560.f1.docx-0-Marker
Caption: This section contains a detailed description of MSC isolation and immunophenotypical characterization besides the multilineage differentiation assays. Two supplementary figures show MSC adhesion to titanium surfaces after 24 hours (Appendix Figure 1) and 4 days (Appendix Figure 2) of culture, and two supplementary tables report data on immunophenotypical characterization of MSCs (Appendix Table 1) and titanium surface roughness parameters (Appendix Table 2)  Click here for additional data file

Paper: PMC6348805
